Gene lists read by software from the paper's tables and supplementary files (Rummagene). Names were converted to human gene symbols, whatever the organism studied; row order is not kept.

Genes (11): PPP1R3C ACKR3 EEF1A1 TIPARP EGR1 NR4A3 ADM NR4A2 CD69 TOB1 SLC19A2
Column: fnins-06-00135.nxml--Gene_symbol
Caption: impact the largest changes in gene expression that we detected (see Tables 3 and **4**)  Results of microarray and qPCR experimentsTOB1NR4A2EGR1CD69TIPARPADMPPP1R3CCXCR7NR4A3SLC19A2EEF1A1CCDC58SYTL4CHST9-AS1PYROXD1GSTT1

Genes (15): PPP1R3C GSTT1 PYROXD1 TOB1 ACKR3 NR4A3 EGR1 SYTL4 MIX23 TIPARP NR4A2 CD69 EEF1A1 SLC19A2 ADM
Column: fnins-06-00135.nxml--Symbol

Paper: PMC3475304
